Source: Rummagene, which extracts columns of genes from supplementary tables. Genes are given as human symbols even where the study used another organism, and not in the table's order.

Genes (39): ACAT1, ACBD3, ACSL4, AIFM1, AK2, ALDOA, ALDOC, ASAH1, DLST, ECI1, ETHE1, FH, G6PD, GAPDH, GLUD2, GNB1, GNS, GPI, GSTK1, GSTP1, HADHA, HK1, HK2, HSD17B10, HSD17B4, IDH2, ISOC2, KHSRP, MDH2, MGST3, OGDH, PDIA3, PKM, RDH11, SDHA, SQOR, SSB, TKT, TPI1
Column: pone.0068376.s002.xls-Table_1-Unnamed_2
Caption: and are related with metabolic pathway is listed in Table 1 (also listed in **File S2**)  (XLS)  Click here for additional data file

Genes (14): ACTA2, ALDOA, ALDOC, CTSD, GAPDH, GPI, HK2, HSPA5, ITGB2, MMP1, NPM1, TFRC, TPI1, VIM
Column: pone.0068376.s002.xls-HIF1A_Table_3-Unnamed_2
Caption: and are related with metabolic pathway is listed in Table 1 (also listed in **File S2**)  (XLS)  Click here for additional data file

Genes (524): ABCB4, ABCB7, ABL2, ACO1, ACOX1, ACTC1, ADAM15, ADAM9, ADCYAP1, ADORA2A, AFAP1, AGT, AKT1, AKT2, ALDH1A2, ANGPT2, ANXA1, ANXA7, AP1M1, APAF1, APC, APLN, APOC3, APOE, APP, AQP11, AR, ARID5B, ARNT, ASCL2, ATF6B, ATIC, ATM, ATP2A1, ATP2B2, ATP6V1B1, AVP, AZGP1, BACH1, BATF3, BAX, BCAR3, BCL2, BDKRB2, BHLHE41, BID, BMI1, BMP6, BMPER, BNIP3, BRAF, BRD2, BSG, C5, C5AR1, CA4, CAMP, CASQ2, CAT, CAV1, CCL1, CCL11, CCL13, CCL2, CCL25, CCL3, CCL5, CCN1, CCN4, CCN5, CCR1, CD28, CD38, CD44, CD82, CDC42BPB, CDC6, CDH1, CDH4, CDKN1A, CEBPA, CEBPB, CEBPE, CFB, CHD5, CLDN2, CLTC, CNGA3, CNGB3, CNTF, COL10A1, COL18A1, COMMD1, CSF1, CSF2, CSF3, CTF1, CTH, CTNNB1, CTSB, CUL3, CXCL12, CXCL13, CXCL5, CXCL8, CXCR3, CYB5R4, CYP1A1, DDIT3, DDR2, DISC1, DKK1, DNMT1, DRAP1, DST, DUSP2, DUSP4, DYSF, E2F1, EDN1, EDNRA, EGF, EGFR, EGR1, EHD1, EHF, ELANE, ELAVL1, ELN, EN2, EP300, EPO, ERBB2, ERN2, ERVW-1, ESR2, ESRRA, ETV3, ETV4, EWSR1, F2, F2RL1, FAF1, FAS, FASLG, FCGR1A, FES, FEZF1, FGF10, FGF2, FLI1, FN1, FOLR1, FOS, FOSB, FOSL1, FOSL2, FOXA1, FOXA2, FOXO1, FRS2, FTH1, FTL, FTMT, G6PC1, GAL3ST1, GAPDH, GATA6, GBP1, GCK, GDNF, GFAP, GFUS, GH1, GIMAP1-GIMAP5, GNA12, GNG7, GPER1, GPR34, GPR37, GPX4, GTF2B, GTF2F2, H1-2, H6PD, HAO1, HAS2, HBB, HBD, HBEGF, HDAC5, HEPH, HES6, HEY1, HEY2, HEYL, HFE, HGF, HIF1A, HMOX1, HNF1A, HNF4A, HNRNPAB, HNRNPU, HOXA10, HOXA4, HPGDS, HPX, HRAS, HRG, HSD11B1, HSP90B1, HTR3A, HTRA1, HTT, ICMT, IFI30, IFNG, IFRD1, IGF1, IGF1R, IGFBP4, IKBKB, IKBKG, IL10, IL11, IL13, IL15, IL17RA, IL18, IL1A, IL1B, IL1R1, IL1RN, IL2, IL3, IL33, IL4, IL5, INHA, INSR, IPO9, IREB2, ITGA2, ITGA7, ITGAV, ITGB3, JUN, JUNB, JUND, KAT6A, KDELR1, KHDRBS1, KITLG, KLF1, KLF2, KLF4, KRAS, KRT14, KRT19, KRT3, LAMA3, LAMC1, LEP, LETM1, LGALS3, LGI1, LIF, LIMS2, LMNB1, LOXL2, LPXN, LSM1, LTB4R2, MAD2L2, MAF1, MALT1, MAP2K1, MAP2K6, MAP2K7, MAPK10, MAPK11, MAPK14, MAPK3, MAPT, MARCHF2, MARCHF8, MBD2, MCAM, MCF2, MCM3, MCM4, MECP2, MED28, MGP, MIF, MITF, MMP2, MMP9, MOG, MRAS, MRE11, MRTFA, MRTFB, MST1R, MSTN, MT3, MYB, MYC, MYCL, MYCN, MYH10, MYL11, MYOC, MYOCD, MYOD1, NCK1, NEIL2, NFE2L2, NFIC, NFIX, NFKBIA, NFYA, NFYB, NKX3-1, NME1, NME3, NOTCH1, NOTCH3, NPC1, NR1H4, NR3C1, NRF1, NRL, NRP1, NUBP1, NXF1, OGA, OLR1, ORC1, ORC2, ORC3, ORC4, ORC6, OSM, PACS2, PAK1, PAK4, PALLD, PCBP1, PCBP2, PDE4B, PDGFB, PDGFC, PDGFD, PDGFRB, PDX1, PECAM1, PGK1, PIAS1, PIK3CA, PKN1, PLA2G2A, PLAU, PLAUR, PLN, PLP1, PODXL, POLR2A, POR, POSTN, PPARA, PPARG, PPARGC1A, PPM1A, PPP1R14B, PPP1R1A, PPP3CA, PRB2, PRF1, PRKCA, PRKCE, PRKCI, PRKCQ, PRL, PRNP, PSEN1, PSEN2, PSMA1, PSMB5, PTGES3, PTK2, PTPN6, PTTG1, PURA, PURB, RAB27A, RAB7B, RAC1, RAC2, RAF1, RALBP1, RALGDS, RBBP5, RCE1, RECQL, RECQL4, RET, RFXANK, RGCC, RGL2, RGS10, RHO, RHOH, RHOJ, RLN2, RORA, RPN2, RPRD1A, RUNX1, RUNX2, RUNX3, RXFP1, S100A8, S100A9, S100P, S1PR2, SATB1, SCAP, SCGB3A2, SCIN, SEL1L, SELENOS, SEMA7A, SFRP1, SFTPC, SIX4, SKIL, SLC12A6, SLC13A1, SLC37A4, SMAD3, SMAD4, SMAD7, SMARCA2, SMARCA4, SMARCB1, SMARCD1, SMPD1, SNAI2, SNCA, SNED1, SOAT1, SOD1, SP1, SP3, SPI1, SPOP, SPP1, SPRED2, SPTLC2, SRC, SREBF1, SREBF2, SRF, SRRM1, SSPN, ST14, STAT3, SWAP70, SYVN1, TADA3, TAOK2, TAP1, TBP, TCF7L2, TERT, TFAP2C, TFEB, TGFA, TGFB1, TGFBR1, TGFBR2, TGM2, THBS4, THOC1, TIAM1, TIAM2, TLN1, TNF, TNFAIP8, TNFRSF10A, TNFRSF14, TNFRSF1A, TNFSF10, TNFSF12, TP53, TPH2, TRD, TSC2, TSPO, TWIST2, TYROBP, USE1, UTRN, VCL, VCP, VEGFA, VHL, VPS18, VRK1, VTN, WAC, WDR5, WFS1, XBP1, XDH, YWHAG, YY1, ZFYVE9, ZNF148, ZNF224, ZNF410, ZYX
Column: pone.0068376.s002.xls-Upstream_Regulators-Unnamed_0
Caption: and are related with metabolic pathway is listed in Table 1 (also listed in **File S2**)  (XLS)  Click here for additional data file

Paper: PMC3709966
